Source: Rummagene, which extracts columns of genes from supplementary tables. Genes are given as human symbols even where the study used another organism, and not in the table's order.

Genes (18): ICAM1, IFNB1, MMP1, IFIT3, CXCL2, ISG15, ACTB, MLKL, CXCL1, IL6, IL1A, PLAU, CXCL8, CDKN1A, IFIT1, MMP9, GAPDH, BIRC3
Column: 40164_2024_Article_531.nxml-Table_2-Gene_name

Paper: PMC11200990
